Paper: PMC10130522
Source: Rummagene, which extracts columns of genes from supplementary tables. Genes are given as human symbols even where the study used another organism, and not in the table's order.

Column: Data_Sheet_1.docx-4-Gene; fvets-10-1148941.nxml--Unnamed_0
Caption: age. The nutritional components of the creep feed and nursing diet are shown in **Supplementary material S1**  Click here for additional data file
Genes (15): NFATC1 NFATC2 SYK LCK CASP9 BLNK BAX GPX7 APAF1 BTK GPX1 GPX4 GPX8 PIK3CD PLCG2
